Paper: PMC9570196
Gene lists read by software from the paper's tables and supplementary files (Rummagene). Names were converted to human gene symbols, whatever the organism studied; row order is not kept.

Column: ijms-23-11237.nxml--Primer
Genes (5): GAPDH, NMUR1, NMU, CPA3, NMUR2
